Paper: PMC9939157
Gene lists read by software from the paper's tables and supplementary files (Rummagene). Names were converted to human gene symbols, whatever the organism studied; row order is not kept.

Column: CAM4-12-2248-s002.xlsx-Table_S3-Supplementary_Table_S3_Other_driver_gene_and_drug-resistant_mutations
Caption: studies was performed according to the Joanna Briggs Institute Prevalence Critical Appraisal Tool (Table **S1**)  Table S1  Click here for additional data file
Genes (7): ALK, ERBB2, ROS1, RET, KRAS, BRAF, NTRK1

Column: CAM4-12-2248-s002.xlsx-Table_S4-Supplementary_Table_S4_Copy_number_variations
Caption: studies was performed according to the Joanna Briggs Institute Prevalence Critical Appraisal Tool (Table **S1**)  Table S1  Click here for additional data file
Genes (55): NTRK1, EGFR, BRAF, AKT3, PTEN, FGF19, VHL, RICTOR, CDK4, ERBB3, ABCB1, BRINP3, FGFR1, TP53, FGFR3, CDKN2A, MYCN, AKT1, CCND1, CSNK2A1, CSMD3, KMT2D, FGF3, PDCD1LG2, KEAP1, KDM5A, AR, CD274, IL6, MET, SOX2, IL7R, ALK, RET, NKX2-1, APC, MYC, RB1, JAK2, ROS1, AKT2, ERBB2, TERT, KRAS, NAV3, CDK6, MCL1, NOTCH1, SPTA1, ARID1A, GATA3, OR4A15, FGF4, MTOR, MDM2

Column: CAM4-12-2248-s002.xlsx-Table_S5-Supplementary_Table_S5_Alternated_genes_detected_from_sequencing_of_gene_panels
Caption: studies was performed according to the Joanna Briggs Institute Prevalence Critical Appraisal Tool (Table **S1**)  Table S1  Click here for additional data file
Genes (106): BAP1, FGFR4, EML4, BRAF, FGF4, KDR, FGF3, IFITM1, NF2, NKX2-1, CCNE1, AKT2, PTCH1, ERBB2, PIK3CA, MYC, TSC1, DDR2, WT1, RET, MTOR, TSC2, NRAS, FGF19, ATM, IL7R, CDK6, CDKN2A, NF1, MDM2, GNA11, CCND1, GNAQ, SPTA1, GPD2, MCL1, BRCA2, FGFR1, KIT, GATA3, ERBB4, CSF1R, ERBB3, OR4A15, OR2T4, PKHD1, BCL9, SNTG1, ABCB1, KRAS, MLH1, CDH1, EGFR, APC, MYCN, CD274, FSHR, CDH18, KEAP1, MTA3, ROS1, CBL, MAP2K2, VHL, HRAS, NAV3, IL6, SMO, ARID1A, CSNK2A1, ESR1, TP53, TERT, CSMD3, AKT1, FGFR3, NOTCH1, GFRAL, JAK2, RB1, TET2, MSH2, BRINP3, MET, KMT2D, NFE2L2, AKT3, MPL, SOX2, TRPC5, AR, PTEN, PDCD1LG2, FLT3, JAK3, ABL1, HIP1, ALK, CDK4, PTPN11, DNMT3A, FBXW7, RICTOR, MAP2K1, KDM5A, SMARCB1
